Paper: PMC9237512
Gene lists read by software from the paper's tables and supplementary files (Rummagene). Names were converted to human gene symbols, whatever the organism studied; row order is not kept.

Column: fgene-13-857507.nxml--Symbol
Caption: HIF1A-knockout HepG2 cells. Figure 3A shows the top six genes with 10-fold differences, and **Table 4**  DEGs with most difference in expression when HIF1A was knocked outHMGN5LUMCCL2SCOCSLC38A5PPFIA4LOXPFKFB4SPINK6UGT1A6
Genes (10): CCL2 HMGN5 LOX LUM PFKFB4 PPFIA4 SCOC SLC38A5 SPINK6 UGT1A6
